Paper: PMC9998698
Source: Rummagene, which extracts columns of genes from supplementary tables. Genes are given as human symbols even where the study used another organism, and not in the table's order.

Column: fgene-14-1108805.nxml--Upregulated_genes
Caption: upregulated and 14 downregulated genes. The details of the common DEGs were displayed in **Table 2**  Log FC and p-value of common DEGsGene.SymbolGSE103465C20orf96EHFHOXA6KLHL31LGR5LRRC26MTL5PTGS2SLC4A7SNORD89SP9WNK4
Genes (11): SP9, C20orf96, EHF, LRRC26, SLC4A7, TESMIN, PTGS2, KLHL31, WNK4, LGR5, HOXA6

Column: Table1.DOCX-1-Entity_1
Caption: Click here for additional data file
Genes (22): IL6ST, MYL12A, ITGA4, LIFR, HTR1B, PTGS1, MYOCD, VCAM1, ITGA9, GC, PTGDS, ITGAD, SLC9A3, MYH11, EDN2, MSN, EDN3, OSM, TBXAS1, EDN1, PTGIS, PTGS2

Column: Table1.DOCX-1-Entity_2
Caption: Click here for additional data file
Genes (20): ACTA2, TBXAS1, LIFR, PTGDS, EDN3, EDN2, OSM, IL6ST, ITGA9, VCAM1, MYL12A, PTGS2, LIF, PTGIS, ITGA4, MYOCD, GC, EDNRB, PTGS1, SLC9A3

Column: Table1.DOCX-2-Label
Caption: Click here for additional data file
Genes (25): SP3, INSM2, CBFB, GLIS2, WRNIP1, MXD3, BCL11A, HIC1, SP7, GLIS1, ZNF341, ATF1, ACTA2, MAZ, GLI4, BCL3, CREB1, SMAD4, ZBTB1, ZNF263, ARID4B, ZNF76, ZNF239, JUNB, LIF
